Paper: PMC10622181 (part 4 of 5)
Source: Rummagene, which extracts columns of genes from supplementary tables. Genes are given as human symbols even where the study used another organism, and not in the table's order.

Column: NIHMS1933889-supplement-2.xlsx-TARDBPG298S_DE_Genes_MNvsCN-CN_Up_specific
Caption: and found a substantial overlap in differentially expressed genes across fALS mutations (Figure S2D; **Table S1**)
Genes (75): CPNE4, MARVELD1, TPBGL, TMEM255B, RHOB, DUSP6, PCDHGA7, PYGM, VAT1L, PCDHGA3, NICOL1, ADCY2, GAL, SYNDIG1L, PRKCD, TRIM4, SCGN, THY1, IRX3, BCAR3, HMCN2, MYC, PCDHA5, SPRY4, ZMAT4, SPOCK2, PDZD7, KCNJ12, PDE2A, NELL1, FAM163A, ETV4, CRLF1, NEFM, BCAM, PRDM8, ARHGAP36, KLHL35, CDK18, UTS2, ASIC2, FAR2, GDF15, STUM, GLB1L3, DMRT3, SYBU, RXRG, TBX2, CNTN2, ARHGAP22, ZNF681, CTSF, PAX5, HSD17B2, SYT17, DIRAS2, ZSCAN1, CPLX1, PHF24, PHOX2A, SDC1, NGB, RSPO2, FCHSD1, CRHR2, ZNF506, TCEAL5, MGMT, FGF10, OSBPL10, DYSF, DGKK, SLC10A4, SFXN3

Column: NIHMS1933889-supplement-2.xlsx-TARDBPG298S_DE_Genes_MNvsCN-CN_MN_Up
Caption: and found a substantial overlap in differentially expressed genes across fALS mutations (Figure S2D; **Table S1**)
Genes (9): SH2D2A, ZNF560, STAC, LPAR3, SHC1, BNC1, LIPA, ZNF737, NME4

Column: NIHMS1933889-supplement-2.xlsx-TARDBPG298S_DE_Genes_MNvsCN-CN_specific_down
Caption: and found a substantial overlap in differentially expressed genes across fALS mutations (Figure S2D; **Table S1**)
Genes (64): SOX1, EGR1, SIM1, BEND4, VCAN, MN1, GRM8, ZNF470, TYW3, NONO, LHX9, LHX1, ALG10B, FAAH2, GFRA1, SMIM10L2A, DCAF12L2, DACH2, ZNF680, GAD1, SERTM1, ZNF578, NPPB, CDIN1, EOMES, KCNQ3, CFLAR, TNC, PTPRT, PITX2, SLITRK4, FAT3, LRP2, CCN2, PREX2, SPIN4, LDOC1, SLC16A2, MTMR1, LHX5, ANKRD1, SALL3, NEK9, PCDH20, GPM6A, PENK, POU3F3, NTS, TSPAN6, TYRP1, PUS7L, POU3F1, NRN1, ACTC1, MAGED1, TFAP2A, HYAL4, PJA1, CRYZ, OTX2, TAC1, ID1, EFNB1, BMP3

Column: NIHMS1933889-supplement-2.xlsx-TARDBPG298S_DE_Genes_MNvsCN-CN_MN_down
Caption: and found a substantial overlap in differentially expressed genes across fALS mutations (Figure S2D; **Table S1**)
Genes (17): EOLA2, NLGN3, TMEM121, PROX1, EOLA1, NEUROD4, TMEM185A, CACNA2D1, EBF3, ITGB1BP2, TMEM255A, TCERG1L, KCNJ6, CACNG3, IDS, EBF2, ARMCX1

Column: NIHMS1933889-supplement-8.xlsx-Sheet1-qPCR_Target
Caption: PCR system (running BioRad CFX Manager 3.1) to perform qRT-PCR. Primers are listed in **Table S7**
Genes (8): ISL1, MNX1, POU4F1, GAPDH, POU3F2, CHAT, SYN1, RBFOX3

Column: NIHMS1933889-supplement-6.xlsx-Sheet1-Genes
Caption: were observed in FTD-ALS postmortem neurons13,39 were significantly reduced in the fALS iPSC LMNs (**Table S5**)
Genes (63): PTPRT, APLP2, FKBP15, SH3KBP1, KALRN, NFIX, SCN1A, MNAT1, RAP1GAP, RAPGEF6, PRUNE2, STMN2, RAPGEF4, UNC79, CNOT6, PPP6R3, EPB41L1, FAM193A, PLEKHA5, POLDIP3, NSD3, ICA1, UNC13A, STXBP1, CYP2C8, UQCRC2, CYFIP2, KCNQ2, ATP8A2, NCAM1, IQCB1, CEP290, STXBP5L, CADPS, ARHGEF11, CAMK2B, RNASET2, PDE2A, SHISA9, IMMT, CACNA1E, MADD, C2CD5, TRAPPC12, AKT3, SYT7, VWA8, MARK3, PTPRD, KMT2C, SYNE1, PLEKHA1, TRRAP, HP1BP3, PACRGL, ZNF138, ANK3, EIF4G3, KIF3A, ERC2, SETD5, DLGAP4, ZNF292

Column: NIHMS1933889-supplement-4.xlsx-Gene_Expression_Overlap-Upregulated_overlap
Caption: also differentially expressed in the fALS iPSC LMN cultures, which do not contain microglia (**Table S3**)
Genes (475): KDR, ACKR3, POPDC1, CCND1, PLA2G4A, DRAM1, TFAP2C, GNAI2, CDK2, MLPH, FNDC3B, CGAS, SPARC, PHLDA1, TEAD1, TGIF1, FLNC, PYGL, CLIC6, AHNAK, DMD, PFKL, TNFAIP8, MFAP5, EFEMP2, CNKSR3, CDCA7, TRIM22, EPAS1, HAS2, KIF1C, OLR1, ARHGEF6, GAB1, REEP3, C2orf68, SHROOM4, PLTP, NPC1, B4GALT1, COL14A1, ZNF845, CDH5, ZNF672, LRP10, CRTAP, ANTXR1, TMBIM1, NUSAP1, MMP2, RAPGEF3, MYH9, SP100, UCP2, MYOF, ARHGEF5, TNFRSF10D, SVIL, SLC2A1, OSBPL11, MPZL2, TRIL, BCL2L12, EGR1, IGF2, PLCD3, NPC2, KLHL5, FIRRM, ERBB2, NMI, EXT1, MITD1, PROS1, ANGPTL4, SERBP1, RCN1, NAB2, DAB2, ITGA2, NECTIN2, MME, F3, CXCL1, TIPARP, RIPOR2, CLDN11, NID2, RRBP1, DEK, SFRP1, GPR183, LPL, ARHGAP10, PDZRN3, ADGRD1, KIAA1755, MASP1, TSPAN6, EPHA2, CD9, PTGR2, IFIT2, GM2A, SFRP2, CHST9, CEBPD, LGALS3, CTDSP1, LIX1, FAM20A, F13A1, INKA2, EPB41L2, RPS6, TTC23, NOTCH2, PDGFRB, CTSH, EFHD1, STON1, STX11, AXL, LAMB1, ACTN1, LAP3, CETN3, TGFB2, RAI14, TRAM2, HYAL2, CSF1R, NHERF1, CCDC8, LOXL2, SLC6A9, S100A11, SERPING1, IMPACT, LTBP1, OAS3, DSC2, MXRA5, ST8SIA6, FIBIN, SMAD6, ITPRIPL2, TMEM47, SYNPO, CD4, SNX18, PPP2R5A, ANKRD45, HEG1, ARHGDIB, PTGS2, ALPK1, PABPC1, MAPKAPK3, BDH2, MAGT1, CD38, MYL9, HNRNPAB, APOL6, LMOD1, SOD3, RAB32, MYO1E, FLVCR2, C1S, FBLN2, HMGN1, MAOB, OSMR, LIMK2, RBM24, ANXA5, ADAMTSL3, FAT4, BST2, CD44, FAT1, TMEM123, ADGRG6, IL1R1, CIMAP3, IFIT3, PACSIN3, CTNNA3, AKNA, WWC1, APLNR, CD109, DOCK8, IL13RA1, FLNB, S1PR1, ISLR, CRISPLD1, UGT8, SPTLC3, TENT5C, MGST1, TAB2, RUNX1, UACA, RAB31, PEAR1, S100A4, COL4A1, GRN, PDGFC, TRIOBP, PARD3B, F11R, LITAF, IGFBP5, FSTL1, PALLD, TPM4, CAVIN2, AHR, COL4A2, GLIS3, VAMP8, LYN, SAMD9L, TLR6, TM4SF1, CNN3, APOBEC3C, THBS3, DDR2, MAB21L2, EOGT, CSPG4, ITGA1, MAG, NFATC2, HMOX1, WIPF1, CYFIP1, PTBP1, ACTA2, NR2F2, RASGRF2, CLIC5, DAP, PRRX1, CGNL1, REST, TNFAIP3, SULF1, DDX60, MEDAG, CYBRD1, PARP14, EHD2, BMP7, NTN4, ADAMTS12, PARVG, ADPRH, SNX5, LAMB2, FN1, VRK2, SMO, NQO1, BTG2, PARP9, DDX60L, IFIH1, RAB27A, ID3, SLC1A3, TMEM144, GAS7, FBLN1, PLSCR1, CPVL, SFN, YBX3, IGFBP4, PAWR, SERPINA3, APOE, NIBAN1, GLIPR2, RASSF3, LIMA1, WWTR1, MOB1A, NFATC4, CSRP2, PDPN, EMP2, SLC7A2, YES1, TBX18, TMEM35B, SAT1, LPCAT2, PRDM1, CREB3L2, ABHD14B, GJA5, SCUBE3, ALDH1A1, NEDD9, HNRNPF, IQGAP1, CMTM7, ITGB4, CCL2, CXCL16, GSN, AIF1L, RASSF9, TGM2, SRF, CCN1, TMEM265, ST6GALNAC2, RIT1, SP110, MEF2C, JPH2, RGS5, VIM, STXBP6, CCDC80, COL3A1, COBL, TWSG1, CTNNB1, PTAFR, ISM1, C1orf198, CYP7B1, RAB34, CYP1B1, PLAUR, TRIM38, CDKN1A, ELK3, TJP1, PFKFB2, ARL6IP6, SEPTIN2, CITED2, ADAMTS9, TRIM25, LPAR5, SRSF7, PAPSS2, ENPP2, SEC11A, ZFP36L2, LGR4, CALD1, RGS10, TCF7L2, LTBP2, TFPI, NECAP2, CPQ, EDNRB, ZFP36L1, EMP1, SDC2, ANXA1, CSTA, ELOVL7, IGFBP3, ZNF425, PARP4, GDPD2, KRCC1, CALHM5, TGFBR2, IFITM2, PTPN6, MOV10, MOB3B, FTL, GPT2, ADM, TNFAIP1, SPX, IQGAP2, GNB4, CDK15, CCR1, COL12A1, SOX6, RAB28, CTDSP2, IGFBP7, ERBIN, IKZF1, SLC40A1, LRRCC1, DBI, LAMC1, MFGE8, COL8A1, SLC16A12, ZFP36, LRRC1, KIAA0040, IGFBP2, TRIM5, CEP112, MAP7D3, FMO4, COL1A1, CRELD2, FBLN5, POGLUT3, FOXC1, DTX3L, LPAR6, YAP1, MARVELD1, SCARA3, MCL1, SEMA5A, EZR, TGFBI, COL1A2, RHOBTB3, MITF, RORB, HK2, RAB13, PLIN3, HCLS1, NOTCH3, BGN, TPM2, NME4, S1PR3, HES1, NCF2, FLNA, SERPINE1, PLEKHG3, PLEKHA4, DSE, ETS1, VSIR, RASL12, TLR2, GPRC5A, TCEA1, ARAF, TJP2, ANKRD40, SERP1, SNX33, COLEC12, HMSD, PPP1R3B, THBS1, PRSS23, ITM2A, LPAR1, HPSE, CD74, EFEMP1, ELF1, SYDE1, HILPDA

Column: NIHMS1933889-supplement-4.xlsx-Gene_Expression_Overlap-Upregulated_Unique_Krach
Caption: also differentially expressed in the fALS iPSC LMN cultures, which do not contain microglia (**Table S3**)
Genes (764): NCBP3, MSI1, TNFRSF1A, RPLP2, S100B, AXIN2, LGR5, EHBP1L1, RBP1, HOXB4, AQP1, GRAP2, VGF, MOBP, HIPK1, ERF, C1orf162, KLF2, PTPRH, TMEM67, ZSWIM4, DOCK2, RNASE4, PGGHG, MARCKS, EFS, FBXL7, ACSM5, PLA2G7, TAL1, MAPK4, EFNB2, DIO3, LIPE, ADAM10, SETBP1, NCF4, LAPTM5, CTNNA1, BTK, SOCS6, FLT1, HIRIP3, SEMA4C, RGS22, BRPF3, CNTLN, ZRSR2, GGT5, RPS2, CH25H, TIMP4, CTPS2, H3-3B, TSLIG2, LRRC55, BCAS1, RACK1, CFLAR, TMEM235, DOK1, HMGB2, DDIT4, NAV3, NAMPT, PAQR6, CD53, ARHGEF2, STAT6, MNDA, TCF4, TGFBR3, ADIPOR2, INPP5D, CD93, MARCKSL1, FADS2, ZNF621, PRKCA, MSR1, CXCL12, SMAD2, SCAF11, ATG16L2, LDB3, LRRC38, SYT17, WNT4, ANKAR, STAT5A, SORBS1, A2M, WWC3, PPP1R1A, ATF7IP, FPR1, SCML2, FMO2, CFH, MAP4K1, TET2, ZKSCAN3, SHTN1, MMRN2, ZNF512, WDR6, RPS12, RPS4X, DECR1, ZFYVE16, KCNA4, C3AR1, CMKLR1, FMNL3, STEAP4, ADAMTSL1, ENG, RPL4, PLEKHH1, CREBZF, CNOT8, PLPP4, ZMIZ1, HEPACAM, CLDN5, TRAF1, ESYT3, IL4R, CRTC3, ZNF275, CST3, GLI3, GSDME, CLEC2B, PPP1R14A, IL7R, SERPINE2, CXorf38, APOD, CD86, ACVRL1, TCFL5, C1QB, N4BP2, HAMP, COBLL1, GABRE, PILRA, STRA6, PPP4R3B, RPS6KA2, PDGFRA, APOL1, NDRG2, DUSP15, PTPRA, JAM2, RNF169, AZGP1, GPBP1L1, ANTXR2, BCL2A1, TBX3, ZIC1, RPS19, DPY19L3, MBP, FYB1, SENP1, FCGR2A, ASAH1, STX16, IGSF6, GSTM4, SH2B3, PEA15, BCL6B, CFAP45, GPR26, RPL27A, NFATC1, GATM, RPL38, DIP2A, SLA, UAP1L1, RPL31, NCKAP1L, FAM110D, TRIM8, SLAMF6, KCNK13, C7, FRMD5, PTP4A2, SETD7, HLA-DRB5, CPXM2, RGS16, NKX2-2, KCNJ10, TPT1, ITGA6, PSRC1, IFI44L, RESF1, TGFB1, VCAN, NCOR1, CEBPA, TLR7, CLK4, RAD52, SOX10, RALGDS, LDB2, MAML1, DES, SIDT1, RPL15, S1PR3, FUT2, GPR174, EPS8, RHOJ, NPTX2, PHLDB1, S100A6, COX7A1, CFI, RPS20, OPALIN, RPS8, SMAD3, ZBTB20, CXCR4, FCGR2B, RELA, GCH1, MRC1, GBP2, TXNIP, ADORA3, GIMAP1, RFTN2, DLL3, PCDHGB5, SH2D1A, QKI, HEMK1, ARHGAP30, AKR1C3, SCIN, IFNAR2, SATB2, GIMAP6, TUBA4B, ATP8B4, CDC25B, QSER1, RPL36, IL27RA, NPAS3, NCOA6, JAG1, GBP1, THBS2, GANC, DENND2A, TMEM156, ZNF880, MXI1, HIPK2, PHKA1, CD68, FOXN3, TMEM106A, FCGR2C, BLNK, PGRMC1, VSIG4, STOM, OMD, CELF6, PDCD4, HNRNPA1, GOLIM4, ARRDC5, CEMIP2, MS4A4A, PRELP, LIMD1, CHI3L1, UNK, COX20, RPL34, TP53INP1, EMX2, NOL8, TIMP2, PREX1, CHI3L2, MIDEAS, RPL27, MS4A6A, C1orf54, FGF16, RBPMS, USF2, OGFRL1, TBX21, IL17RA, GIMAP8, GRIK1, RPL26, RASAL3, LOC728392, MTCL2, DHRS3, BHLHE40, LAMA3, MLC1, CLMN, PCK1, PIP4K2A, COL28A1, IL11RA, BMPR1B, TTLL3, SOCS3, ANKFN1, ZNF22, ZSCAN29, GRIA1, PHC3, HAVCR2, SENP7, PPARA, PROX1, TASL, DCN, CRY1, TREM2, IKZF3, SP1, FOXF1, DUSP1, P2RY1, CLEC4A, RPL13A, PLXND1, STAB1, RPL19, NFATC3, PLEKHB1, LAMA2, BBX, DDAH1, NNAT, RPL41, EPC1, MDGA1, PTGS1, SEMA3B, GJB1, DHH, PTPRZ1, SBSPON, BMP2, OGN, ANOS1, FBXO32, LHPP, ITGBL1, PADI2, MIER3, ITIH2, HERPUD1, C3, DTNA, CARHSP1, CALHM6, NECTIN3, SNX22, CRHBP, NHLRC3, ODF2, ITM2C, CARD8, CASP1, VEGFA, PPP1R3C, CFAP210, CEBPB, IRAK4, NKAIN4, LGALSL, KAT2B, MAF, PCDH1, SRGN, ADH1B, PLA1A, MLXIPL, FAXDC2, IL33R, GIMAP4, EEF1A1, INMT, RPL37A, COL15A1, PINLYP, SLC6A6, MN1, CAPN3, RPL12, RNASET2, STAM2, NEK9, TWIST2, CTSS, GMFG, GULP1, STAT4, BEST1, LY86, ZNF589, ELOVL2, GSTM1, PTPRF, ABI3BP, CLEC4E, SLCO4A1, LRIG1, SYT7, CARD16, TNFSF10, AGT, SQOR, KANK2, CBFB, GPR146, NES, FOS, IL16, HNRNPUL1, HPCAL4, CFAP44, NDRG1, AGO2, GIMAP2, CCNG2, TP53INP2, ASB4, INHBA, HOPX, GLDN, TXLNG, BCL11B, SEMA5B, MS4A7, ZNF439, SULT1C4, AQP4, TIE1, RELL1, INF2, GZMK, RNASE2, CERS1, FILIP1, GABPB2, OLFML2B, SLC1A5, ZNF775, CD22, SIGLEC8, CTXND1, SULF2, ZNF184, GNAI3, IFITM1, GAB3, POLM, ADGRE2, VCAM1, PHF21A, BAZ1B, AOC3, SNX20, ZBTB16, PLEK, ZNF8, RGS1, ZNF550, FHOD1, PTMA, FPR3, GGTA1, PLIN1, ST18, SYNE2, RPS13, KANK4, ABI3, OST4, MYO1F, SBF2, NCMAP, REP15, CNOT6L, FGD6, LPP, CHRDL1, TMPRSS5, SFRP4, DRAXIN, ANXA9, NFKBIA, CYP4F11, DEPP1, HNRNPH3, ELK4, DNALI1, CFAP418, CP, MCUB, RPL30, PLAGL1, RPL22, GAS2L3, IPMK, LHFPL6, PROCR, STON2, ADGRA2, AEBP1, ATP1B2, ANKRD10, PLLP, HDAC7, NKTR, SEMA3G, PALD1, CEP95, SLK, APCDD1, SLC12A4, C1R, GAPT, H2AJ, MCTP2, CDH19, APBB1IP, CAPS, DYNLRB2, PHLPP1, TYROBP, SLC22A4, GPR4, C10orf53, FAM107A, CDC42EP4, ARHGAP12, RPS16, XAF1, GYPC, ZNF577, RHOC, RASGRP2, FCGR3A, CCL19, PLCG2, ERBB4, PCDHGA8, AK4, ABCA1, ARRDC2, ABCC9, PAXBP1, APOLD1, GLUL, AFAP1, TGFB1I1, PRR18, TRIM56, FCGR3B, ROCK1, SPATA18, SIGLEC1, SOX9, SLC35D2, SLC6A16, SLC11A1, ZBTB6, BIRC3, SLC2A5, ITGAM, RHOXF1, ST8SIA4, KIT, C5, DRC10, IL10RA, EMSY, STK38, FGF7, IRF5, NKAIN3, LYG2, HSPA2, EFCAB13, YBX1, B3GAT2, HPSE2, HAPLN2, ZSCAN30, VEGFB, IL1B, KCNK17, VEZF1, FOXO1, MAL, SMCO4, MT1M, HMGN3, LIX1L, KCTD12, ITGB2, KLF3, TNFSF8, MSX1, ITPRID2, EGR2, BAALC, IFI16, CYBB, CDH11, FGL2, MED29, ZIC3, NEURL1B, NEK3, MGP, ANGPTL5, ITGB3, SRSF4, RSRP1, NUPR2, VAMP2, CLK1, LYVE1, LYZ, APOC1, CIITA, RGMA, RASGRP3, CFAP300, COL8A2, SLC14A1, KLHL6, ARHGAP9, RPL11, APOBEC3F, TINAGL1, SLCO1C1, FGD5, SUFU, VAT1, BMP8A, TNFRSF1B, CCDC50, ERG, RPS15A, ACSL5, PIK3C2A, STRN4, PRKD3, PIK3R5, KCNIP3, CCND2, GALNT15, FCGRT, ELF4, SNRNP70, PI16, SPEG, PMP2, TNS2, RNF38, RPL5, PODN, KCNK10, SRSF1, DUSP10, LHFPL2, TP53I11, PTGDS, CUX1, STMN1, ZKSCAN8, MAML3, SEMA3E, PLP2, TNC, CD81, TCF12, RFX4, MYO1B, TLR8, ARHGAP26, CERS2, RNF141, PECAM1, GPNMB, ADAMTS1, HLA-DQA1, PMAIP1, SLC6A8, PDZD2, ZEB2, C1QTNF7, PRPF38B, CELF2, LTF, N4BP2L1, LUZP2, KCNA3, RPL35A, SCN7A, CHN2, FCER1G, STC1, LAT2, FMOD, TSC22D4, DDX17, CD34, PTPRC, NPAS2, ZNF337, CD226, BTG3, CCDC71L, SMOC1, SNAI2, IFI30, RND3, WASF2, LGALS9, PPP1R35, GADD45B, RPL17, CRYAB, BTG1, C21orf91, C1QC, IFITM3, AHCYL1, BAZ1A, PCNP, ANGPTL2, APOBEC3D, SASH3

Column: NIHMS1933889-supplement-4.xlsx-Gene_Expression_Overlap-Downregulated_overlap
Caption: also differentially expressed in the fALS iPSC LMN cultures, which do not contain microglia (**Table S3**)
Genes (97): MAPK8IP3, PRUNE2, STMN2, INPP4A, PAQR9, ROBO1, PHF24, SYNE1, THOC5, HSPA12A, ATP2B2, TUBA1A, PSD3, RNF157, MAPK10, COPG2, TBC1D9, LARP1, PCP4L1, NOS1AP, HERC1, HECW2, FBXO44, NEFL, DLGAP1, RAB6B, GNB5, MYH7B, RPRM, MMP16, RXRG, REPS2, FBXW7, EPS15, NRP1, LNPK, TPPP3, C11orf87, CRACD, CAMK1D, RSPO2, CHRM2, GALNT16, ATP8A2, IRGQ, DGKI, SV2C, TAPT1, GABRA3, TMEM255A, SLC41A2, SUGT1, ZNF808, CABP1, RAPGEF6, FHOD3, SLC9A6, P2RX6, AP3B2, NBAS, SEMA4F, HTT, DDC, ANK2, MYCBP2, FBXO42, UBR4, ELAVL3, RNF150, CLASP1, UBE2O, MADD, DENND1B, TUBB3, RYR2, GPCPD1, HECW1, B3GALT2, TRIM46, NALCN, HEATR5B, CAMSAP1, ALG9, CLASP2, CLCN4, VIPR2, CPEB3, STX1B, MAP3K9, DOP1B, TLN2, TBC1D30, RUSC1, CLEC2L, TMEM178B, TNS1, MAP2

Column: NIHMS1933889-supplement-4.xlsx-Gene_Expression_Overlap-Downregulated_Unique_Krach
Caption: also differentially expressed in the fALS iPSC LMN cultures, which do not contain microglia (**Table S3**)
Genes (195): TSPAN33, OAZ3, VASP, SACK1D, SYT16, ACP2, C1orf216, NLN, SRPRA, CUX2, NOG, SYT12, GVQW3, ZNF568, VSTM5, VPS13A, DISP1, AIG1, USP5, ZNF793, CORO2A, EXOSC10, DENND5B, PATJ, CS, SACS, BTRC, SUSD1, LDOC1, ARHGAP24, TMEM229B, PDCL3, PREP, HK1, LRP12, VPS33A, UTP15, IFT122, SUSD2, PPM1H, MAP2K4, APOL2, DUS1L, MMAA, ACTR1A, AP1M1, XYLB, RNF115, CLTB, OSBPL9, PFKP, KY, LRP8, FUNDC2, ANO3, TMEM253, PGBD4, AFG3L2, TMEM63B, ZNF273, FAM13B, PDK3, RNFT2, TENM3, PPP5C, RCC2, SSTR3, LRRC37A3, KCNA1, BICD1, KLHL8, TUBB4B, BCO2, PPM1F, LASP1NB, PABIR1, PSME4, VSTM2A, TOMM40L, CDC20B, ANKRD50, BLTP1, LIAT1, RAB3D, DNAJC13, EPHX4, LNPEP, DGAT2, PRKAA1, PRMT7, EXOC6B, EPB41, AP2A1, CEP126, ATR, PDGFD, GRIN2B, VAPB, NDUFA10, DNAJC11, GRAMD1B, WNT9A, CDK5, ZFYVE9, ENTPD3, CLTRN, PCYT1B, HDIP1, TPRA1, UTP23, ARMH4, SLIT2, POLR3A, MEST, MRPL35, ARHGAP35, PEG10, MPI, SLC16A7, BRINP3, ZNF528, SARS1, FKBP9, LINGO4, ORC5, ZNF875, NSFL1C, SEMA3A, SLC8A3, DNAJC25, POLR1A, EIF4G3, AP1AR, PITPNA, SLC35D3, LCP2, MAPK14, CER1, MRPS23, SENP5, KCNC3, GNG2, KCTD4, UCK2, GRIA2, ZNF99, SIL1, FCMR, DRG1, AMER1, TP53AIP1, SCN1A, KPNB1, CLCN5, GRID2IP, PLCD4, MYH10, TUBA4A, GSPT2, SLITRK1, ENTPD4, MRGPRE, MTUS2, FOCAD, SLC7A8, MTMR2, CAPN5, PRDX1, ARHGAP44, EXT2, B3GALT5, USP13, TM7SF3, PI4K2A, SCARB2, VIPAS39, SYNDIG1L, UBE3C, SLC16A14, AP1G1, LANCL2, NPY2R, VKORC1L1, C12orf76, ARL16, ADARB1, VCP, SANBR, DNAI3, HTR7, GRIP1, TSEN2, GREM2, FLT3, RAB11FIP4

Column: NIHMS1933889-supplement-4.xlsx-Krach_PC1_Genes-Krach_et_al_PC1_genes_1
Caption: also differentially expressed in the fALS iPSC LMN cultures, which do not contain microglia (**Table S3**)
Genes (812): IFITM1, HLA-DMA, MXI1, NCF2, CASP7, UACA, RBP1, IFITM3, AQP1, CP, STEAP4, MYBPC1, FCGR3B, CD163, ABHD14B, LTBP2, RNASE2, TMEM63A, RHOC, GPR183, NR2F2, PRTFDC1, LEF1, ATP1A2, C1orf54, ANKRD10, ENKUR, MS4A6A, GSTM2, GOLGA6L4, COBLL1, SOX10, LZTS2, ELOVL2, DDX60, CFAP44, YJEFN3, LYVE1, ARHGEF2, GNAI2, CCDC141, IFIH1, TNFRSF1A, APOC1, LITAF, TCF4, C3AR1, VCAN, IGFN1, VIM, TP53I11, ADGRG6, MS4A7, CPVL, TTLL4, OGN, ZBTB5, LRAT, BNIP2, HEPH, GFAP, LTBP3, EMP2, MUC6, DTNA, HEPACAM, ITGB8, DAAM2, SLC11A1, ABCB1, CTDSP2, DPF3, HSD17B1, IL10RA, ARHGAP42, ZIC4, MAPK4, MOBP, BIN2, EBF3, CYP1B1, C1QC, ZNRF3, PRDM1, RBPMS, COL1A2, TULP3, TNFRSF1B, NID1, YAP1, BAZ1A, FOS, BCAS1, CARTPT, TLR7, CPM, SLC6A16, ABCA1, GPR34, SLC16A4, TNFAIP8, BEST1, ADH1B, ABCA6, PAQR6, CYTIP, ZFP36L1, ANXA9, SERPINH1, ADGRA2, PREX1, GBP1, TPM4, UBAP1L, MED13L, PLP2, IFITM2, IKZF1, MYORG, WDR5B, FOXC1, CTSS, SEMA3G, MEGF10, SYNPR, POU2F2, CAMK4, FLNC, ITPKB, FMO2, TPM2, RFTN2, SNX33, IL1R1, APPL2, NT5E, FRMD4B, EFCAB13, DENND2A, ACSBG1, FYCO1, FMNL3, MBP, CLMN, CD109, CARNS1, PLEKHG2, WWTR1, BBOX1, CLCA4, OLR1, TGFBI, NPIPB3, TMEM106A, HMGN2, IL18BP, WIPF1, GREM1, PRTG, DCN, CD4, RAI14, PRR5L, PLXND1, PARP14, NFIX, DGKA, DEPP1, JAG1, PHLDB2, SP140, COL28A1, PODN, GOLIM4, TRAF1, HOXA2, SDC2, SATB2, DOCK2, OAS3, KDR, LHFPL6, HIPK2, TFPI, PTBP1, DSE, ERF, LDB2, DTX3L, LRCH3, DNALI1, TOM1L1, CIITA, THBS1, CECR2, BMP5, ITIH2, ZIC1, PRRX1, PI15, PLEK, PLCH1, LPL, FNBP1L, CD74, COL3A1, FAM167A, IGFBP4, CGNL1, A2M, SNTB1, PLA2G4A, ZBTB16, C1orf198, RASSF9, REST, KANK1, LGI4, LAMA4, PI16, B4GALT1, HAVCR2, PLEKHH1, SLC1A3, AEBP1, EPAS1, MYO5C, PTPRC, EPS8, RAB34, SOX9, IL17RA, DAB2, TNS3, GLIPR2, GABRE, FLNA, ENPP2, ELF1, GBP4, FGFR2, ITGB2, MDM4, SERPINA3, ACVRL1, CRTC3, SYTL4, PILRA, PGR, AQP4, CD44, LRP2, NDRG2, MYO9B, MGP, ARL13B, MYRF, ANGPTL2, FLT1, DNAJB5, PDK4, ANKFN1, IFI16, PTPN13, RHOJ, PDLIM3, NECAP2, CLEC2B, MYO1F, CYBB, TMIGD3, POU6F2, SUFU, MAN2A1, FIBIN, STC1, LAPTM5, GRAMD2B, ATP8B4, VWF, CXCL16, P4HA1, IGSF6, COBL, LHFPL2, CCR1, NMI, SRGN, AKAP19, LAMB1, TM4SF1, CFAP70, PAIP2B, LMOD1, ROR1, SLA, HCLS1, TP53INP2, FAM111A, FMOD, ARHGEF1, STON1, CLEC5A, EXPH5, SPACA6, TBC1D1, CSF1, RBMS2, HMGN1, KANK2, PLP1, PDE3A, LRP4, SNAP23, S100A11, PTAFR, DSC2, ZNF395, COL14A1, SPARC, GAS7, CASP1, INPP5D, LTBP1, PHLDB1, TRAM2, SHISA6, CFI, PTPRZ1, SPDYE18, PDGFRB, COL8A1, GAB1, PAPSS2, ZHX2, TSHR, CTNNA3, TSPAN14, OAS2, KIRREL1, ISLR, MARCKSL1, SPX, KAT2B, KAT6A, XAF1, FOXO1, APLNR, ALPK3, CEMIP, DISC1, IRF8, STAT6, NPIPB11, CSF3R, LPAR5, NECTIN3, SMOC1, MYOF, ARHGAP31, NECTIN1, CAPS, PLCG2, TP53BP2, LRIG1, ZMAT1, INHBA, IRAG1, NDRG1, NCKAP1L, FBXO32, RYR1, NCMAP, ADAMTSL3, MFGE8, CSF1R, OLFML3, F5, WASF2, F3, XRN1, NES, CTSH, CHRDL1, LAMA1, AIF1L, MLKL, FCGRT, PLXNC1, BTG3, ELF4, FBLN5, PTGDS, RASSF2, AHNAK, SHROOM4, BTG2, SFT2D2, RGS1, PROS1, IGFBP5, CASP4, ITM2A, PPP1R3B, BOC, NECTIN2, KIT, MTCL2, ABI3BP, HILPDA, FTL, LPAR6, LYZ, DDX60L, CDK19, MOB3B, CNTF, FXYD1, ADGRA3, JAM2, FCER1G, ST6GALNAC2, ECM2, VCAM1, ANTXR1, CDC42EP4, TRIM22, SPDYE1, PLPP3, SERPINE2, TP53INP1, KIF13B, FSTL1, SLC24A4, NAIP, ATP1B2, FAXDC2, CALD1, SALL1, IGF2, CYBRD1, PXDN, IQGAP2, SEMA3B, SELL, FBXL7, IGSF11, ARAP3, WWC3, CDH19, MC1R, ITGAX, SP140L, CCL2, EDN1, ERBB3, GPM6B, WBP1, FLVCR2, EMP1, NPIPB12, GABPB2, GGT5, SIDT1, STARD9, PMP2, KCNJ10, APOLD1, CFAP91, ABCC6, DNAH11, PYGL, HLA-DRB1, EHD2, C1orf162, GBP3, OSMR, SLC1A5, GABRG1, MBNL3, ZNF532, FCGR2A, SLCO1A2, TGFB3, PLIN2, ALPK1, GALNT15, ATP8B1, GIMAP8, COL1A1, DAPK1, EMILIN2, HLA-B, TGFB2, SLC40A1, GBP2, ADAMTS9, MERTK, SLC7A11, NOTCH3, PPP1R1B, BCOR, TYROBP, HOPX, CD93, GSTM5, TGM2, GLI2, FGD2, LAMB2, ABCA8, ROCK1, CTSO, LPAR1, TMEM235, IL4R, ZCCHC24, ELK3, ANTXR2, ID3, CCDC85A, SULF2, GATM, ACTA2, GPRC5A, SCUBE3, BTK, SLCO1C1, EFHD1, LRRC1, SLC6A11, HDAC7, CDC14A, SCIN, NPIPB5, EEF1A1, LIX1, STOM, ZEB2, NOTCH2, COLEC12, PTN, PLEKHA4, HOXB3, OPALIN, ITGA5, MYO1B, HSPA6, GAS2L3, RASGRP3, KLHL6, TGFBR2, MS4A4A, CDH1, MAML3, ITGA6, SEMA4C, ETNPPL, MUC4, APOD, BNC2, HEY2, SAMD9L, LGALS3, MYO10, PLEKHB1, TCF7L2, HNRNPUL1, FCGR2B, MPEG1, POPDC1, WWC1, GPC4, PAPLN, HK2, PADI2, CFH, C7, GNB4, SLC7A2, SFRP4, FBLN1, FCGR3A, CCNA2, PAX6, TLR2, SUCLG2, TMEM123, PDPN, MPZ, F13A1, VEGFA, FLI1, HLA-DPB1, RGS22, ASPA, ZNF22, CXCR4, GIMAP4, ADAM28, LAT2, GLUL, TJP2, APCDD1, DAO, RIN2, CRYAB, PLCG1, ACTN1, ANXA1, PDGFRA, TTLL3, TMBIM1, NFATC2, B3GAT2, CHI3L2, MME, TGFBR3, HOXB4, MSR1, HPCAL4, PLN, PRKX, ADAMTS4, PBXIP1, FAM107A, B3GNT5, PDZD2, PRKG1, ACSS3, APBB1IP, BCL2, CCDC80, HIF3A, EHBP1L1, ARHGAP30, DENND3, MAML1, MDFIC, GAL3ST4, PHGDH, HLA-DRB5, PLOD2, COL6A3, SELENON, CCND2, MGRN1, PHYKPL, PARD3B, RREB1, TET2, FAT1, SEC14L1, CD22, VSIR, ERG, NFATC4, FXYD6, SMAD3, QKI, COL9A2, PCDHGC3, GRHL3, TRDN, PLSCR1, CXCL12, PZP, INSM1, PYGM, HLA-DOA, IKBKB, RCSD1, S1PR3, PLCD3, IL18, MDGA1, RASSF3, BGN, RAB13, CFAP45, FGL2, MYO1E, ZFP36, IL17RD, EDNRB, BMPR1B, FER, ARHGEF26, SPEG, PHC1, ITGA1, YBX3, PARP9, DDR2, SLCO2B1, TRIM38, ALDH1A1, EMX2, P2RY1, SH3TC2, CD9, LAMA2, FYB1, LYN, PTPN14, AKNA, DHRS3, RASL12, PLTP, SYNE2, SFRP2, TET1, MOV10, ERMN, RNASET2, ALOX5AP, HLA-DQA1, TNC, CATSPERG, C1QTNF3, S1PR1, MASP1, SPDYE5, ARHGAP10, SNX18, MGST1, MZF1, CFAP43, SLC2A5, GJB1, C21orf91, SCARA3, CPNE2, EGFR, TEAD1, SDC4, STUM, EFEMP1, GJA1, SOX13, SBF2, CNN3, DOCK1, RUNX1, TC2N, COL4A1, SOX2, MTMR10, C1R, DDAH2, CHD7, AMER2, ST18, LRRC55, C3, SERPING1, KCNA3, SLC15A2, ABCA9, ARHGDIB, HLA-DRA, IRF3, NR4A2, EPB41L2, MMP14, HAPLN2, TMEM144, PAMR1, FN1, APOE, RFX4, N4BP2, KCNIP3, ZBTB20, SOX4, MYH11, KCTD12, MLC1, DNAH6, CPXM2, GIMAP6, PTPN21, CLK1, ZFP36L2, ATP13A4, GPR4, ERBB4, AASS, YES1, PTMA, CDK2, SYNPO, PRELP, PPARD, NWD1, LCNL1, CCND1, SETBP1, RASGRF2, ROBO3, FLRT2, WLS, STON2, FNDC3B, SOX6, SP1, GSN, COL11A1, SP110, SLC14A1, C3orf70, C2orf68

Column: NIHMS1933889-supplement-4.xlsx-Krach_PC1_Genes-fALS_iPSC-MN_PC1_top_weighted_genes
Caption: also differentially expressed in the fALS iPSC LMN cultures, which do not contain microglia (**Table S3**)
Genes (940): LOX, CCDC68, SLC2A14, ABCA12, ANXA5, ACOT9, FZD8, PLXDC2, CHMP4C, SLC26A4, LLGL2, BICC1, PLBD1, ITGA5, ZNF552, USP18, CDKN2B, S1PR5, TRPC4, CYYR1, SHROOM3, PLTP, NOTCH2, TGIF2, PPIC, PPCDC, ARHGEF28, PUS1, SACK1B, INPPL1, TNFRSF10D, UHRF1, EDN1, SPP1, MYL9, SMCO3, HOXA3, GPRC5A, SLC12A9, KANK4, LAMB2, DSG3, NOTCH2NLA, FLI1, NUAK2, FOXC2, DPP4, STEAP1, SRPX2, ASF1B, PTGR1, SRXN1, RAB32, CCDC80, SLC25A43, DEF6, CAV1, ESRP2, TMEM154, CHPF, MKI67, S1PR3, PTPN6, HMGA2, SIM2, EPSTI1, PRR22, ECE1, ADGRL4, KIAA0825, TK1, LMCD1, MITF, ELOVL1, GALNT3, SHMT1, SLC25A24, NMI, RCC1, CASP7, CXCL14, NCEH1, COLEC12, PDIA3, LTBP2, RHOD, GRHL2, NAALADL2, MYO1E, TRIM55, SPATS2L, FMO4, CPVL, BARX1, CLMB, DAPP1, SCGB3A2, CLDN1, IGF2R, GJA5, PRRG2, EXPH5, PMP22, CDCA4, C16orf54, ACTG2, IFITM2, PTPN14, MOXD1, BST1, NFE2L3, PRAG1, CYP1B1, FLRT2, SKA3, PROSER2, CDK2AP2, TAC1, ERBB2, RHOBTB3, PDGFC, IGFBP7, SMPX, LRIG3, PRSS23, EPHB4, EYA4, FOSL1, IKZF1, PLAU, CASP8, LY96, ITPRIPL2, CRLF1, MBOAT1, SLC35F2, BICDL2, CASP10, FOXL2NB, KIAA1217, RIPOR2, NTN1, IRX6, EBI3, ITGA2, POGLUT3, NKX1-2, MTG1, CSGALNACT1, MSRB3, TEAD2, HLA-C, ADGRA2, FN1, ACADL, CMTM6, IGFBP5, PRSS35, IFIH1, MMP9, SSC4D, NID1, TGFB2, HACD1, FAM20A, USP43, CTSA, DKK2, GREM1, UACA, MDFIC, MYL7, NODAL, ARHGAP31, HPGD, CAT, GJA1, CPM, AP1M2, STK26, CD74, THBS1, REST, MYOZ3, SGMS2, ADAM28, HOXB3, ASXL2, GPC4, ZNF75A, MGST1, DNAI3, SLC39A1, PDLIM2, MCOLN3, ANXA11, ITIH5, CAPN6, SLC40A1, CCND1, SOX14, LAMC2, SCD5, KIF20A, NEXN, FLVCR2, SP140, FBN1, FZD2, DEPDC1B, NFKB1, CFAP95, MATN2, TFPI2, CTNNA3, SLC38A12, PRR15, S100A11, DSC3, PLEKHA7, PLS3, SLC4A2, PSG4, LHX1, CAVIN3, LEFTY2, AFAP1L1, LFNG, DGKA, LRATD2, SLC38A5, SYPL1, PARP9, TGIF1, PYGL, MSRB1, TMEM117, SRPX, SLC52A3, SOX6, STARD13, HTR1D, CNMD, TNFRSF11B, STC2, CTSC, EPAS1, FAM110C, IL17RC, PAMR1, EOMES, SLC16A12, SERPINB7, SLC39A8, TMCO4, CTDSP1, ABCC4, TFEC, CXCL1, USP44, CALR, SP110, GPR87, TMEM144, GPR160, UCN2, PCDH18, INPP4B, ITGB6, FERMT1, CDH13, MGAT2, LRP4, PKP2, CDKN2A, MMP2, LRRN4, FST, GRHL3, SLC2A1, ATP10D, ATP6V0E1, KRT7, COL1A2, CTSV, TXNRD1, ASPM, SPAG1, GOLIM4, SH2D4A, SIGLEC6, KLHDC7A, AGTRAP, NFATC4, PLIN3, SYDE1, SFRP2, ST14, EFHD1, CD109, TEX261, UGT3A2, PDCD1LG2, GXYLT2, CD40, TRIM22, KIF4A, CLDN7, MT1E, CDH3, DNAH5, CENPF, BMP4, SPARC, PLOD2, BEST3, PDPN, AURKA, ELK3, TPM2, TGFBI, CYBRD1, INAVA, LEFTY1, TP53, SQSTM1, SHROOM4, RPUSD1, MFGE8, FREM2, PBXIP1, TRIML2, TACSTD2, RHBDL2, NEK6, SLC2A10, NPC2, FAM89A, RAB17, NEDD9, MRGPRF, IKBIP, TIMP1, ABCD1, TSKU, COL4A5, CARD11, DSG2, NFKB2, MFAP5, POSTN, OAF, FAT1, TNFRSF12A, IL1A, GNA14, IGFBP6, CST2, NANOG, SYNPO, CYREN, PLAC8, GSTK1, GPR143, MACC1, THSD4, PROM1, DMRTA1, C1orf116, CRIPTO, MRC2, KIAA0040, RIGI, ST8SIA6, EVA1B, ILDR1, ANGPTL4, ZNF469, ARHGAP10, PDE4D, TMEM123, ACTA1, FKBP10, CHST14, FOXL1, RIDA, TNFRSF8, ALPK2, CCL2, HTRA1, PARP14, TMEM63A, NABP1, GALNT2, GRN, CHST7, NIBAN2, ALG1, OAS3, TM4SF1, METTL1, PDIA4, DAP, BRIP1, ITPR2, LRAT, EPHX4, RRBP1, TGFB1I1, HAPLN1, CXCL5, FOLR1, IGFBP3, VDR, SFXN2, SH3RF2, SOX3, GLDC, CLDN4, GBA1, IL32, C8orf48, EMP1, AXL, PHLDB2, FOXL2, CGN, AMDHD1, GNG12, ARSJ, ALKAL1, FOXD1, MYOF, ARPC1B, TRIM25, PKP3, SDF2L1, SERPINE1, COL5A1, ADAMTSL1, KDR, SELL, GPATCH4, FBLN2, SNTB1, GNG11, CYB5R2, CAVIN2, ACTN1, ENC1, KIF23, MT2A, SNAP23, MAMDC2, SMPDL3B, DSC2, MANF, LMX1B, P3H2, NR2F1, HPS6, SLAMF7, CDC50B, ZMPSTE24, FICD, TSPAN10, CRIM1, TNFRSF10A, ANXA1, DIAPH3, SCARA3, STXBP6, NHSL1, IGFL3, LAD1, HNMT, APELA, F3, CTNS, IL13RA1, EPCAM, LIMA1, GPX8, ERICH5, ZNF816, HSPA5, SERPINH1, MCF2, PRR9, SMAD6, CALD1, SP5, COL18A1, CLDN10, COL12A1, SLC22A3, DOCK8, DSE, LXN, CFAP251, ACKR3, HDAC9, BRI3BP, ADAMTS12, REXO2, MYOCD, CAV2, MARVELD3, SP140L, NT5E, FBN2, PSKH1, CSMD3, MTHFD1, VGLL1, F13A1, CALHM5, DTX3L, LOXL2, NGF, NID2, AADACL3, TRADD, FAM111A, PLA2R1, OTP, TMPRSS11E, MATN3, FOXA1, CD44, SLC39A11, ABHD15, TNC, GLMP, CDCP1, ME1, AP5Z1, HMMR, BUB1B, CFTR, GRPR, TWIST1, SLC25A21, OSMR, CCDC85A, TMEM102, NR0B1, CYB561D2, NTN4, ITGB4, FRRS1, BACE2, MESD, QSOX1, CLIC5, PLP1, PARD3B, PDGFRL, DOLK, EFEMP1, OTX1, CHSY3, ANXA3, RNF43, RUNX1, ZNF69, PTGFRN, SPOCD1, MEGF10, SLC16A1, MYL12A, SPHK1, CXCR2, MELTF, TNNC1, LDLRAP1, FZD6, CPA4, FZD1, TEK, FNDC1, PDE3A, SLC38A6, TMEM45A, SOWAHB, COL3A1, SIX5, MMP19, TRIM6, CIMAP3, ITGA1, SERPINE2, PLSCR1, LEPROT, PLOD1, RSPO3, LPCAT2, IRF1, FOXC1, CXCL16, RAB43, BNC1, RBM47, AHNAK2, SULT1C2, ADM, NNMT, SLC44A3, GALNT6, PSME3, EZR, ANKRD33B, CMKLR2, B4GALT7, EPHA2, NIBAN1, MICA, B3GALT6, GBP3, MEF2C, SLCO4C1, NOX4, TMEM92, APOE, MFSD1, TMEM109, LYN, CDC42EP2, FGFRL1, TM4SF18, SMIM43, TBC1D8B, CRTAP, FRMD6, S100A16, ADAMTS14, TMEM125, NQO1, ARHGDIB, TUBB6, SH3TC2, ANKRD1, CASP6, CYP26A1, SPON1, LSR, NPPB, NDC80, TFPI, MSX1, CDC6, TJP2, MYLK, JDP2, KIF18B, AHNAK, CRISPLD1, COL4A6, FKBP1A, MTARC2, C13orf42, MPZL2, LTBP3, CMTM7, GALM, RASSF6, ADAMTS17, VTCN1, BCL2L12, FRMD8, C6orf132, ZCCHC24, CBR3, TAGLN, CCN1, MDFI, TPBG, ESRP1, BAG2, EMP3, ERAP2, ADGRG6, NOTCH3, SOX2, TNFRSF10C, TRIM58, GRAMD2B, COL5A2, SLFN12, PLAUR, SYK, SLC7A2, BNC2, WDR77, CYS1, CFI, OVCH2, TGM2, AFP, COL11A1, LAMP1, SLC38A10, FAT4, FRK, SYNGR2, RIN3, PSMG1, ODAPH, SMO, JPT2, COL17A1, CLDN6, ADAMTS9, ANTXR1, SFN, ITGA11, CAVIN1, RBMS2, RILPL2, COL8A1, ZNF107, CCNO, PEAR1, MMP14, CKAP2L, TLR4, TFAP2C, KRT19, RHCG, LAMP3, EDNRB, B4GALT1, SCEL, ZFP36L1, ACSF2, TRIP6, MMP7, HSBP1L1, ARHGEF5, ANTXR2, GALNT5, MXRA5, TRIM54, CDH5, SLC35F6, TLN1, H2BC12, CTSZ, LAMB1, GPC6, LUZP1, LPAR6, SUMF1, CFAP44, ADGRE5, GPAT3, EPHA1, TPM1, DNMBP, CCN2, COL1A1, JPH2, ARHGEF35, CALU, NAT1, EFNA4, SPAG6, ARAP2, FLNC, TGFBR2, ANXA4, AASS, GLI2, CD248, TRIM38, LACTB2, PODXL, PLAT, L1TD1, H4C8, SPART, MYD88, WNT10A, COL21A1, TMEM40, KCNG1, FLNA, SLC7A11, NBPF14, TFAP2A, SLC7A5, SH2D3A, COMP, NAGPA, OLFML3, CSF1R, TRIP13, POU5F1, RAB31, YAP1, KRT8, METAP1D, GLIS3, DAB2, JCAD, XYLT2, S1PR1, SLFN5, RAB38, TACC3, FAM114A1, TLR6, VRTN, ADAMTSL4, LYPD6, CHPF2, SLC2A12, SLC1A3, NOG, PPP1R27, RIPK3, MDM2, MFAP2, TWSG1, ISM1, MECOM, NR2F2, FBLN5, POFUT1, ZNF737, ALDH1A3, TP53I3, DUSP23, MAGEB17, LUM, PKN3, CRB3, RRS1, BAZ1A, SP100, FANK1, ADGRF4, ZNF594, IKBKE, TINAGL1, COL2A1, GDF3, WNT5A, ZSCAN10, NCF2, IL18, MAP3K7CL, SSH3, KCNMB1, AJUBA, CST6, PRR5L, TWIST2, WNT6, ITPKB, COL4A1, MME, CYBA, KRT17, PIF1, GINS4, HOXA1, MAP7D3, KCNK1, VANGL1, F2RL1, KCNK6, SLC4A11, NOTCH2NLB, IGFBP2, CHRNA1, RNF144B, ARSI, SOAT1, GATA4, C3orf52, KCTD11, ALOX5AP, CYP2J2, HAS2, ITGB5, SOX15, VSIR, GJB3, PRSS8, CYP7B1, TRPC6, CD9, RGS5, DNASE2, KRT18, TIGAR, SLC38A7, ESAM, COL4A2, LTBP1, HRNR, SPTLC3, SIPA1, CCDC102A, SLCO2A1, NANOGP8, LTO1, MARVELD2, WFS1, KYNU, LPAR1, PLEKHN1, DAAM2, CDH1, PITX2, RASGRF2, IFI6, PDGFB, NRK, TMEM217, NBPF10, BSPRY, CRPPA, PGCKA1, PTGS2, BDH2, WWTR1, TJP1, VAMP8, AIFM2, KRT80, TBX18, PMM2, PON2, P4HA1, LRG1, VGLL3, WLS, CPQ
